Paper: PMC3532361
Gene lists read by software from the paper's tables and supplementary files (Rummagene). Names were converted to human gene symbols, whatever the organism studied; row order is not kept.

Column: 1471-2164-13-367-S6.xls-TSS-Table_S5_Features_with_consistently_high_F-scores_in_multiple_rounds_of_classifications_TSS_regions
Caption: enriched for AT-rich features but depleted in GC-rich ones (Figure 4B and Additional file **6**)  Additional file 6Table S5. Features with consistently high F-scores in multiple rounds of classifications, TSS regions  Click here for file
Genes (5): H2AZ1, CTSG, CAT, TG, GCNT2
